Gene lists read by software from the paper's tables and supplementary files (Rummagene). Names were converted to human gene symbols, whatever the organism studied; row order is not kept.

Genes (5): AWAT2, DGAT2L6, ENY2, NSL1, OSTC
Column: v1.xml-Table_7-Sample_ID

Paper: PMC13807055
